Paper: PMC10854508
Source: Rummagene, which extracts columns of genes from supplementary tables. Genes are given as human symbols even where the study used another organism, and not in the table's order.

Column: cells-13-00236.nxml-Table_1-Gene_No
Genes (9): BSG SLC2A1 SLC16A4 HCAR1 TAGLN LDHA SLC16A1 MYH11 PPARGC1A
